Source: Rummagene, which extracts columns of genes from supplementary tables. Genes are given as human symbols even where the study used another organism, and not in the table's order.

Genes (5): CXCL8 IL6 IL7R MIF S1PR3
Column: 13054_2019_2697_MOESM2_ESM.docx-3-Biomarker
Caption: by importance to the classification trees: (1) all D0 and D7 biomarker measurements combined, (**2**)  Additional file 2: Table S1. Ranking algorithm. Eight CART iterations, algorithm conditions imposed, and number of biomarkers used. Table S2. Logistic regression analysis of mortality prediction capacity of the eight ARDS biomarkers-Day Zero. Table S3. Logistic regression analysis of mortality prediction capacity of the eight ARDS biomarkers-Day Seven. Table S4. Logistic regression analysis to assess the mortality prediction for change in measurements for the eight biomarkers. Table S5. Number of individuals per latent class. Table S6. Ranking of ARDS biomarker importance in predicting mortality

Paper: PMC6916252
